Paper: PMC4350344
Gene lists read by software from the paper's tables and supplementary files (Rummagene). Names were converted to human gene symbols, whatever the organism studied; row order is not kept.

Column: oncotarget-05-12646-s001.pdf-1-Unnamed_0
Caption: upon knockdown of PRK1 compared to cells treated with unrelated control siRNA (Figure 1A-C, **Supplemental Figure 1C-E**)
Genes (7): ACTB, ELK1, HPRT1, NEDD9, NT5E, PXN, SPAG9

Column: oncotarget-05-12646.pdf-5-Unnamed_1
Genes (12): CSTF3, DCP1A, DDX24, EDC3, KIF23, MYCBP2, PNPT1, PURA, RAE1, RAI14, TBC1D4, YBX1
